Paper: PMC6454024
Gene lists read by software from the paper's tables and supplementary files (Rummagene). Names were converted to human gene symbols, whatever the organism studied; row order is not kept.

Column: fendo-10-00194.nxml--Gene_name
Caption: of five DE hubs specific to Axolotl (aqr, ptk2b, erbb2, map2k1, egfr), all down-regulated (**Table 1**)  List of hubs (genes) differentially expressed in either Axolotl or X. tropicalisAXOLOTL SPECIFIC HUBSAQREGFRERBB2PTK2BMAP2K1HUBS REGULATED IN BOTH SPECIESACTG1FOSX. tropicalis SPECIFIC HUBS (EXCLUDING RIBOSOMAL PROTEINS)LSM2FAUPSME3POLR2HIRS2MCM5
Genes (13): ACTG1 AQR EGFR ERBB2 FAU FOS IRS2 LSM2 MAP2K1 MCM5 POLR2H PSME3 PTK2B
